Paper: PMC6857519
Source: Rummagene, which extracts columns of genes from supplementary tables. Genes are given as human symbols even where the study used another organism, and not in the table's order.

Column: fimmu-10-02521.nxml--Unnamed_0
Caption: in orchestrating phagocytosis, antimicrobial defense and inflammatory cytokine responses have been indicated (Figure 3, **Table 3**)  WNT functions in shaping host cell defense mechanismWNT1WNT2WNT2BWNT3AWNT5AWNT6WNT7AWNT9BWNT11
Genes (9): WNT1, WNT11, WNT2, WNT2B, WNT3A, WNT5A, WNT6, WNT7A, WNT9B
